Paper: PMC7820210
Source: Rummagene, which extracts columns of genes from supplementary tables. Genes are given as human symbols even where the study used another organism, and not in the table's order.

Column: cmh-2020-0028.nxml--Gene_loci
Caption: susceptibility to PBC and revealed more than 40 non-HLA alleles contributing to PBC susceptibility (**Table 1**)  Major gene loci associated with susceptibility of PBC, and other autoimmune diseases*CD58MMEL1, TNFRSF14IL12RB2DENND1BIL1RL2/IL1RL1STAT4CD28/CTLA4/ICOSCCL20 (LARC)BCL2L11GPR35PLCL2CD80IL12A, SCHIP1FOXP1MST1DGK QNF-kB1IL21IL7RPAM/C5orf30LOC285626/IL12BTNFAIP3BACH2ELMO1IRF5TNFSF15IL2RARPS6KA4CXCR5POU2AF1CCDC88BSIK2TNFRSF1ASH2B3HDAC7RFX4, RIC8BTNFSF11 (RANKL)RAD51L1TNFAIP2IL16IL21RPRKCBCLEC16A, SOCS1CSNK2A2, CCDC113IRF8IKZF3-ORMDL3MAPT, CRHR1TYK2ARID3ASPIBTCF4CD226PRKD2, STRN4PSMG1UBASH3AMAP3K7IP1/RPl3, SYNGR1
Genes (40): IL16, SPIB, TNFSF15, STAT4, GPR35, CD58, HDAC7, PSMG1, CD226, DENND1B, MST1, SIK2, SH2B3, RAD51B, CCDC88B, IL2RA, IRF8, TYK2, TNFRSF1A, BACH2, PLCL2, CD80, UBASH3A, ARID3A, ELMO1, IL7R, POU2AF1, FOXP1, TNFAIP2, BCL2L11, IL21, RPS6KA4, TCF4, IRF5, IL12RB2, CXCR5, PRKCB, NFKB1, TNFAIP3, IL21R
